Source: Rummagene, which extracts columns of genes from supplementary tables. Genes are given as human symbols even where the study used another organism, and not in the table's order.

Genes (7): TNFRSF8 CD33 TNFRSF17 NECTIN4 ERBB2 CCR4 CD22
Column: thnov12p3719.nxml--Target
Caption: Table **4**  Commercialized ADC drugsHER2CD20CD30CD22CD33CD79βCCR4NECTIN4BCMA

Paper: PMC9131265
